Gene lists read by software from the paper's tables and supplementary files (Rummagene). Names were converted to human gene symbols, whatever the organism studied; row order is not kept.

Genes (2120): NOC3L BAZ1B QKI BOLA2 RCC2 JUN CALML5 CETN3 EIF4G2 PRUNE1 CCT4 PHF3 HSPB1 COPG2 SPAG9 UQCRB NACC1 TEX14 ERC1 PPP2R5D PGK2 RPS9 GBF1 GSTP1 NKAP ANXA2 CASC3 TOP2B ASCC2 VIM SUGT1 G3BP1 NUP98 UBA1 ABCE1 PAK2 RPS15 CCT5 RPL12 HSPA9 PFDN5 MPHOSPH10 GOT2 DDX41 ZNF174 SNX2 EIF2A RPS14 LONP1 SPDL1 SMARCE1 CRELD1 SLTM EFHD2 MAGED2 FARSB PRKCSH SGTA COPB2 LTF FAM161A CHP1 RBM4 IK CDC5L HDDC2 GMFB TNC ARFIP1 PIBF1 TFCP2 RRP12 KIAA1143 PCM1 ACO2 ZNF598 SH3GLB2 LAMC1 ASRGL1 SF3B3 KRT81 LASP1 DIDO1 LRP1 WASHC2C TLN2 U2SURP PCBP2 ZNF281 PABPN1 VPS50 YWHAH RPL13 RPL17 HDGFL2 PSMA7 EIF4E HNRNPH1 CWC25 MTHFD1 GLA SNRPD1 GTF2I GCN1 LACTB2 HMGXB4 CYLD HNRNPU PFN1 ICA1 HMOX2 COA3 COX4I1 NKTR ALDOA MCM4 SUPT5H DAD1 SRSF2 PPP3CB PSMB1 RNF113A KIZ DYNC1I2 MRPS31 HSPA1A SECISBP2 ACTA1 SF3A3 MYH11 PACSIN2 RRM2 STXBP4 GTF2F1 POC5 LZIC BUD13 CENPU VRK2 EIF1B HSPA5 MAZ SRSF7 SMARCA1 DHX38 PRDM15 UBE2O TUBA1C NCK2 EDC4 RBM8A SKP1 HMGB1 BAG3 NDUFS6 LAMP1 KIN SNAP23 ZZZ3 STMND1 HMGCS1 PRDX2 SDCBP SERPINB4 SRSF10 KRT86 SUB1 POLE4 SNRPA1 BASP1 NUCLEOLIN HNRNPH3 RSRC1 MCFD2 KNSTRN RPRD2 TENM3 CALML3 PSMA1 ANXA5 ENY2 POM121C CEP43 H2AJ GKAP1 IFT27 NR3C1 ELAVL1 KNOP1 FOXO3 MRPL47 CKMT1A PEX19 GCC2 PKP1 PAIP1 ACTN4 PC ASB18 TXLNG NHSL1 STIP1 DEFA3 PPP1R14B KRT33B APRT GPATCH1 SRSF6 MYL6B TCP1 USP9Y FUS PCBP1 STRN3 SRSF8 PPIL4 CHCHD3 IQCC RFC4 TOPORS TTN SH3D19 EEF1A2 NDUFV2 GSTK1 HSPA6 OFD1 H2AZ1 NUMBL EZR COL1A2 PPID DYNLL1 SPICE1 FKBP4 BAG2 UBL4A WRN ATG2B KRT7 H4C1 NME2 VDAC2 STX12 CRELD2 PSMD9 TSN YWHAE CHMP4A ERCC6L EIF3CL AKAP8L HMGA2 RBM44 MCM6 TBC1D5 COA6 GNS STEEP1 HPRT1 BRD2 ODF2 CD2AP DLG1 RBM27 CANX ZBTB10 RFX5 PNPO DAP3 CTSA ELOA AKR1B1 UBA52 CIP2A PARK7 MYL12B TBCA NOL12 ESS2 CHERP NUFIP2 RPL24 EMC10 TEX9 NOTCH1 CISD2 SGO1 DHX9 KIAA1671 HSPA1L KRT6A SCAF11 CDK1 CDK11A PDCD5 TMPO NPEPPS PPP1R2 NDUFS8 ILF3 WTAP HYOU1 GOLGA5 ERO1A ETFA GATD3 ITPA UBAP2L DNAJC2 GTSE1 EIF4A3 HK1 HSPBP1 SMARCC1 PXN WASHC2A LETM1 CD2BP2 CCHCR1 CEP120 PRDX1 ZYX MYL12A STK24 TLN1 MDH2 MRPL49 RPL36 SRP68 PYM1 LTBP1 SSX2IP PABPC1 GPATCH4 GMPS RDX NUP35 FLNA YWHAQ MRPS34 DNAJA2 CTNNA1 SF3A1 WIZ CEP192 POLDIP3 CENPF EHBP1 CEP128 CETN1 DDX5 TPM4 WWOX RPLP2 C1orf52 KPNA2 BICD2 HNRNPCL1 GLO1 CEP135 CAPZB RAD21 RPS27A PRPF38B EBAG9 KIF5C LMO7 TIMM8A CACYBP BBX RPL5 SOWAHD ACLY ZW10 AK2 ABCF2 TMA7 PDIA6 RPL27A CORO1B HSP90B1 SUGP2 UTRN CAMSAP2 PLG KRR1 POLR2G DNAJC17 SF3B6 ARID3B H2BC18 CDKAL1 NAA10 MT1X KRT23 ACBD3 TPT1 RTN1 CPSF3 PGRMC2 UBE2V2 ILF2 RPS27 DCUN1D5 RPL4 USO1 LUC7L CSTPP1 RRP1B C1orf198 CLTC TXN USP15 CLNS1A RPL8 SDAD1 FXR2 NAA15 KHSRP IQGAP1 CYC1 NCBP3 BLM RHPN2 HRNR KRT8 PSMA6 NEDD1 PCMT1 CLIP1 PIP SCN10A KRT25 ASCC3 MARCKSL1 PPP1R12C KRT1 CYB5A IGBP1 TTLL12 INA KIAA1328 AARS1 ZNF703 BIRC6 SEH1L SEC16A TOMM22 DDX39B EIF5B MTREX PDS5A IVL RBM28 RRP1 POF1B HNRNPAB RBM17 RBM12 RUFY1 AHCTF1 CORO1C SCARF2 TRIM28 TUBA3C RRM1 SH3GL1 LIN54 ACAT1 PDLIM5 TXNDC12 KRT82 AKIP1 NAV1 COXFA4 GTPBP4 USP53 ORC2 CFAP97 UNK TMF1 ANK2 KLC2 KPNB1 KRT20 KRT34 PPP6R1 HMGB3 SYAP1 RAB11FIP1 UTP14A ASNS ANXA11 SFXN1 DOK7 PSMA5 COPS4 CAND1 DNAJA1 CHD1 GDI1 GRPEL1 BCR HINT1 NCK1 ZNF638 PSIP1 VPS13D NOTCH3 UQCRFS1 EIF3K RGPD8 TRIP12 VDAC1 PGK1 BAG1 NUDC CEP44 NUDT9 CNN3 POLR1G CCDC97 EHD1 YWHAB HADHA APIP NPM3 LTBP4 TTC1 CCT6A TMED10 RIPK1 KRT6B ALMS1 EPB41L3 GSPT1 ETF1 SEC22B ZBTB21 HACD3 PABPC4 ANP32A TOMM70 PDCD11 MAP4 SLIT2 CDCA8 CKAP5 TCEA1 IFIT5 NOL11 KRT12 TASOR2 GABPA CAMSAP1 ADAR ABCF1 CDK5RAP2 PATJ MRTFB SNRPG LDHB PPP2CA PRRC2B VCP SNRPB2 KRTAP13-2 ANP32B COPS7A WDR44 HSP90AB1 TAF9B BAG6 HBS1L SIRT1 CWC15 CRCT1 LSR SRPRA SNRPN GLE1 BAG4 IDH3A PDCD10 ANKRD17 POC1B RPL26L1 H2BC15 TSNAX AMPH BID BTF3L4 LSM2 PLEC AZGP1 ATP5F1E TTC28 RANBP2 NIN COPRS PPA2 BYSL CCT3 MRE11 UBE2N IPO5 TXNL1 VDAC3 EIF3J DSC1 MED4 SND1 UBE2K NHERF2 PEX14 RGPD4 ACTN1 KIF5B PRIM2 SRSF3 CEP290 CALD1 TACC2 CHMP5 AP1B1 NHP2 RAN KRT78 SPC24 TARS1 DEPDC1B CASP14 DNAH11 SPAG5 STAM2 H2BC9 DTNA EFHD1 KRT28 TUBB4B PPP2CB HSPE1 TOMM5 SLIRP AHCY HNRNPA2B1 S100A10 MAX SBSN UNC80 SRP54 ACADM SLC6A15 ISCA2 SSB POM121 PHACTR4 PAG1 KRT2 NOP2 VAPB RAI14 THSD7B ACTA2 CTSD BCAP31 CHD2 KRT74 SRFBP1 MYL6 RGPD5 MOB1B MIX23 ADAMTS19 SF3B1 RPL34 NEK1 GDI2 TGM3 TUFM CSTB SCML2 AFG3L2 RACGAP1 ZCCHC17 GPATCH8 PRDX6 MCM2 IRGQ G3BP2 NDUFS5 UBC CBFB CLSPN CEP250 RPLP0 HSPD1 PRKDC RPS5 PSMB6 ZHX3 HNRNPA3 RABGGTB GLP2R VPS35 AP1AR ACOT1 EP400 NEFH OCIAD1 NARS1 SKA3 CSE1L TUBB3 AIF1L RAD18 LGALS7 XRCC5 PIN1 ANP32E YTHDF2 H1-10 RPRD1A SNU13 HSPH1 DCTPP1 EPRS1 FLG NFU1 HNRNPA1 ARID4B RPAP3 RPS6 TAF1 TJP2 LRPAP1 DDX27 LSM7 TAF11 PPP6R3 BZW1 RPL22 HSPA2 HNRNPA1L2 IGF2BP2 COX5B CCDC186 NUCKS1 PPIH SMC4 PRRC2C TUT4 RPL27 LDHA RBMX EIF1AD MFAP1 H2BC12 ANXA1 WAC RPS17 TIMCC MIER1 CTTN NHSL3 GGCT PA2G4 SPEN SMARCA4 ATXN2 RANGAP1 BAZ2A COMMD9 UPF3B PGD CEP295 ARHGAP21 ZNF428 KTN1 LARP4B N4BP2 PCLAF PRMT1 HLA-C SUMO3 FXR1 NECTIN3 MAST4 NMT1 DYNC1H1 DKC1 BAZ1A WBP11 SON ACACA FMR1 RPL3 CHMP3 LRRIQ1 KIAA0753 THOC2 CILP MYH9 CAMSAP3 UPF1 GTF2E1 GRHPR FLNC CEP63 IPO7 PRDX4 KRT27 PDCD6IP DSC3 THRAP3 H2AC11 SH3PXD2B CALU CSTF2T H1-3 SSR4 ATF7IP GLRX5 EEF1D GLUD1 RIC8A RP9 LUC7L3 MACF1 SCAMP2 NCAPG EPS15L1 CAPZA1 LRRFIP1 NCOA2 HEBP2 FOXO1 TTC4 PALM2AKAP2 YLPM1 HNRNPF KRT80 DSG1 RPS19 ZRANB2 CCT2 FIP1L1 CBL CAP1 CKAP4 RPL23A PRP4K RNF169 SQSTM1 DDX3X H2BC14 NUCB1 ATP5F1A NUP50 PSMC3 ACTC1 H1-5 MIF PPM1G RBMXL3 ANKHD1 MTX2 CYRIB EIF4A2 ALDH9A1 TRIP4 NRBF2 RCOR1 RADX HMGN5 UBE2V1 TJP1 NUDCD2 COX6B1 SERPINB12 PML RSBN1L KIAA0586 ANKS1A RAD23A FAM32A HSPA8 DENR CTH MPHOSPH9 H2AZ2 KNL1 NDUFB8 RPL10 TUBB PHB2 CCDC85C JUP RTF1 TCERG1 GANAB EIF3A CLTA UCHL1 PHPT1 BSDC1 FDX1 SLAIN2 NEDD8 ZPR1 ARMCX3 CFL2 AKAP9 FAM169A HYPK RPS12 SMNDC1 DOCK9 SSBP1 CIAPIN1 SRPRB EIF3C DCTN1 EMD GSTM3 EDF1 YARS1 RHOC MTDH UBA2 GEMIN5 GCFC2 TOP2A BPNT1 UBXN1 PFDN4 LSM14B TMX1 CHMP1A ARL3 ARL6IP4 SREK1 PSMD4 TAF7 APC EIF4B NOL8 STIM1 TRAP1 CBX2 TNPO1 IMMT N4BP1 CCDC47 AMOT CLIC1 KRT4 CS ABCA3 GPATCH11 ZNF280D DBI UBE2T EBNA1BP2 ACTB RPS8 EIF3G NSUN2 EFTUD2 RRS1 TFAM AXIN1 MYSM1 FBL HBB ACIN1 KIF1C RIDA ALOXE3 RNF126 SRSF4 PES1 IST1 CUX1 ABHD10 WDR43 MYCBP2 CLTB DCD CENPH ZC3H18 SPATS2 TNIP1 LCOR BLMH KRT84 DDX1 PGAM1 RPL36AL SRSF11 CEP162 NIPSNAP3A RPL36A ARPC3 PRAF2 STX5 MAP1A SRRM1 IRS4 MYO5A UBE2L3 RBM34 CDCA3 PHAX PPP1CC DRG1 SNAP29 CTNNBIP1 ENSA PCBP3 CHLSN MAGI1 RBBP6 KRT32 EIF5AL1 ADD3 PSME3IP1 PPP1CB RPS3 DDX19A SIRT2 KRT18 STOML2 NFRKB TDRD3 TUBB2B ATAD5 SYNRG BCLAF1 H2AC14 DNAJC7 SH3GL3 CHD7 EHD3 NAT10 STX10 RPS2 EEF2 RPS18 RTRAF RTL5 CCDC138 HNRNPDL FUBP3 SUGP1 H1-2 NUP62 CDCA5 ANKLE2 TIMM13 GOT1 KHDRBS1 HAL MACROH2A1 AFTPH HELZ SNX5 SNF8 TUBA1A PAK1 CAPNS1 CEP97 STX7 SART1 LRP2 NAP1L4 LUC7L2 USE1 UNC45A KRT73 CRACD DDOST UQCRC1 MYBBP1A HADHB HSBP1 DST DLD SH3KBP1 CSPP1 PDCL3 DNAJC8 GPALPP1 SIKE1 C9orf78 PCF11 CDKN2A EIF6 NOP16 CDK11B DCTN4 P4HB PTMA YBX3 CNBP ATP5PD NELFE BCAS2 APEX1 WARS1 EDC3 SAFB HPN ELOB PSMD3 CFAP36 RBM25 ZC3H15 CLPP GLRX3 RBM39 SLX9 SARNP CCDC9 ERH UBAP2 PRDX5 RPRD1B API5 GLOD4 OGFR TEX264 PFDN2 KRT5 MMGT1 PSMB5 APBA2 WBP4 H2BC11 ZNF318 CRTC1 RPS4X RPSA DDT RPL19 MYH15 RTCB ARPC5 EEF1G MAPT USP14 STARD9 CHTOP ATAD2B TOR1AIP1 ESF1 AHNAK CYCS GATAD2A GCC1 ZC3HAV1 CCP110 PRSS3 XRCC6 VLDLR TFRC GINS1 PPFIA1 NASP RSRC2 UBFD1 POU2F1 PSMC2 UBQLN2 RPS16 YBX1 KRT13 BRIP1 RAD23B TERF2IP CTSV KRT76 KIF4A C19orf44 MECP2 DDX3Y IRF2BP2 TNRC6B INF2 RPL32 TAF15 TMOD3 KRT10 CRKL LENG9 MRPS7 HP1BP3 SNX3 RPS15A MICALL1 VAPA CHD8 LSM4 AFDN NME1 HSD17B10 PNP TPI1 PNISR SYNCRIP PPP4R2 RNPS1 KIAA1217 SUPT6H EPB41 DDRGK1 UBE2C CARMIL2 MUC16 SPAG7 CHMP4B IFT74 PFDN6 CLASP1 TP53 CACUL1 TCOF1 HCCS MXRA7 NUCB2 DCP1A NDUFS7 CCDC174 DHX34 NUP214 ZNF207 UBN2 FNBP1L KRT31 PFDN1 ISY1 AP3S1 PLCH2 PHF5A RTF2 NUP37 PDCD4 COX6C GIPC1 BZW2 EIF4G1 TGM1 KRT79 RAB5A DNAJB1 ALDH3A2 SRSF9 DNAJC28 NOTCH2 H2AC6 ZC3H11A RPS10 EIF2S2 ZEB1 FABP5 ZWINT CCNA2 NEK4 PPP1R12A KCTD12 PLEKHA5 LTA4H GATAD2B POLD3 PSAP ARPIN MPHOSPH8 EIF4ENIF1 VCPIP1 NKAPD1 LLPH TOMM40 EIF4EBP1 CCT8 DDX42 CPSF6 PCNP RPL31 TOM1 ATG3 REPS1 LMNB1 PDCL RPS25 EIF3I GNL3 VBP1 COX5A GPRIN1 FNBP4 TP53BP1 TASOR STRN4 NOPCHAP1 USP28 LARP1 H2AC7 GORASP2 PPP1R14C SLC25A4 PTGES3 KLC1 MSN AP2B1 RBM6 KRT77 MIA3 CWC22 CAST PPP1CA RIF1 SCRIB RRBP1 ZNF280C RNF214 TRIR LZTS2 TTF2 SF3B5 NONO BOD1L1 SRRM2 PGM1 SDE2 XPA RAD51AP1 TXNDC9 CCDC22 DPYSL3 MRGBP RNF114 H2AC25 H2AX U2AF2 ZMYND8 RRP15 HIBADH CFL1 EMC8 HTATSF1 HSPA4 DDX46 TPD52 SSRP1 MARCKS DHX36 VPS25 UBTF RBMXL1 HCFC1 DSG2 XAB2 SSH3 MAVS LRRC15 PPA1 CCDC86 YEATS2 PCBD1 RNASEH2A BANF1 EFNB3 MYH10 MRRF ZNF668 H3C15 NDUFB3 RSF1 H2AC20 GAPDH CTNND1 COPS3 PDHB MKI67 VAMP3 ATP5PO RPS23 LSG1 PRPS1 FKBP15 PCNA ADRM1 CEP170 ZFHX3 STAM DSG4 TPM3 LUZP1 RPS26 DACH1 CRACR2A SUMO2 CNTRL EIF4A1 SLC5A9 LYAR NEFM MAP4K4 BUD31 RPAP2 PLS3 RBM14 KLC4 PTPN1 DHX15 CLMN RBM15B PSME2 PRCC DDX10 APBB1 H2AC4 ADNP DHRS4 ZNF768 DLG5 H2BC5 PIN4 PPIB SRI RUVBL2 ZNF830 ARFGAP1 HNRNPD SNRNP70 CDK12 CLASP2 STAU2 DDX39A SCP2 RPL18A HMOX1 TUBA4A YTHDC2 GIGYF2 UFM1 RANBP1 CDSN NFXL1 YAP1 SMC1A HIRIP3 H2BC13 ITGB1 H3-3A ATP5PB LIMCH1 CDKN2AIP HNRNPR TPD52L1 APOA1 LIG3 RPL9 SHMT2 H2BC26 SRSF12 RAB1A ZC3H4 PPP1R2B PBDC1 HIVEP2 NSFL1C IRS2 KRT85 AKAP12 EIF5 ZNF326 TKT CHMP2B TRA2B UQCRC2 PCCA XRCC1 HLA-A MGA DEK NUP133 CPA4 TTLL5 H2BC3 JMJD1C RPL35 CCNB1 NVL SVIL MRPL12 PAFAH1B1 DYNC1LI1 DNAJC19 KRT83 WDR33 RANBP3 CHAMP1 TADA3 BCL2L13 NACA SERPINA12 NCCRP1 ICE2 LAP3 GAPVD1 DVL2 RFC1 MCM3 GTF2B SET SPTAN1 KEAP1 HLA-B H1-0 SNX1 USP10 NUP88 SUMO1 CNOT12 ZDBF2 TSC22D1 CALR S100A11 RPL30 ATP5PF ERBIN HMGB2 THOC7 CDV3 PELP1 LTV1 FHL1 DSTN AATF LAMB1 LSM8 NDRG1 GNB1 AGTPBP1 HNRNPK ANXA6 ABCD3 FLNB RGPD3 CIZ1 SWAP70 QRICH1 H2BC12L PSAT1 NES STRAP FAM162A NUP153 PKM CRK NCAPH SRRT PPFIBP1 BTF3 TCHP SOD1 UCHL5 KRT15 KRT3 H3-4 RPS21 EIF1AY DDTL ATRX ENTR1 H2BC17 MNAT1 ATP5ME DDX21 MPRIP SLC7A6OS RPL23 DFFA SRSF1 TPX2 KPLCE RUVBL1 SFPQ ATP1A1 ELF2 TMOD1 IGF2BP3 BRD4 SHTN1 LZTFL1 GTF3C1 MOB1A TIPRL PCNT GPI CCDC6 VCL UBE2M MAGED1 NDUFAF3 DNAJC9 FAM120A RPL6 CA2 CC2D1A MAP9 NAP1L1 TBC1D31 H1-4 KIF14 RPS20 GTF2E2 DARS1 MCM3AP SLK NSRP1 HNRNPL PPP1R10 DBN1 RPL13A HAUS6 TP53BP2 MT2A SYNJ1 BRD3 NOP56 GTSF1 ZFYVE16 PHB1 KRT9 RHOA EIF1AX SNRPE ST13 H2AC12 TOMM20 MTX1 GFPT1 LARP1B RPL15 LYPLA2 RCN2 EIF3D RPL10A RBBP4 CYB5B RASSF8 KRT33A KRI1 PRPF19 PTPN13 RBM11 PAF1 NOP14 RPL28 LMNA LRBA GGA3 GOLGB1 H3C1 NOMO1 RPL18 LIN7C C12orf43 XIAP S100A9 GYG1 UTP3 CUEDC2 FKBP10 SLC25A5 TAF6 DNPH1 HSP90AA1 CDR2L CNTROB TIMM50 COMMD8 MAP1B SNRPB PICALM AKAP13 PDLIM1 LBR RCN1 PPIA CFDP1 CAT RBM26 RTN4 HMCN2 PLIN3 FASN CENPE SH3GL2 LRRFIP2 PAICS RIMOC1 GPBP1L1 CLINT1 AIMP1 S100A8 CRIM1 ITPRID2 SLC25A6 LANCL2 ARHGDIA DCTN2 SSR3 YWHAG RPS28 MAPRE1 IWS1 CETN2 PAWR FUBP1 PPP3CA TACC1 HDGF DLGAP5 PPP2R1A SAFB2 BDP1 MYCBP CDCA2 SMARCC2 DCP1B ACOT2 WASF2 PGRMC1 CEP55 ERP29 SNRPC JPT1 CEP152 ARCN1 RSL1D1 RPS3A DNAJB12 SURF6 RPL14 SIPA1L3 SLC3A2 AMOTL1 VPS72 TMX4 HBA1 WAPL GPRASP2 SSR1 GAB1 HAUS8 ZFC3H1 RBM10 CNN2 GRB2 SERPINB3 KRT6C LSM14A PDIA4 ATAD3A ALOX12B PER3 XRN1 MAP7D1 CD81 SAP30BP GOLGA3 ARK2N AAMDC SNCB XPC TAGLN2 CLCC1 OTUD5 PINX1 POLR2M UBB FLYWCH2 ENAH NCAPD2 CCDC43 RBM33 CAPRIN1 PRDX3 ACTG2 ZFAND5 R3HCC1L HDLBP HSPA4L WDR1 RAPH1 LRRC59 WIPI2 ARL6IP5 MAFG CCDC15 ENKD1 MATR3 SETD3 PSME3 KIDINS220 EIF3B FAM50A DPYSL2 MAP7D2 CBX1 EEF1B2 KRT16 DSP CTPS1 C1orf35 KIF23 XPO1 CBX3 PIH1D1 RPS11 SNW1 NOP58 YWHAZ PDIA3 ACACB TET1 TPD52L2 PRPF3 PSPC1 CCDC50 KRT71 EIF4H CEBPZ GNL2 PHF2 ACP1 LARS1 STRN ZC3H13 NDC80 H3-5 ANKRD11 TXN2 POLA1 CCN1 NDUFA8 ARPC5L NELFA ERP44 ACTG1 CEP350 TBCB KIF7 ZBTB33 TUBB2A PUF60 FBN2 IDH1 IARS1 SMARCA5 EPS15 H2AC18 PSME1 DDX19B MAGOHB EPHA2 COX7A2 TXLNA GTF2F2 BAIAP2 RPLP1 NUMA1 RACK1 ZCCHC8 TSPAN6 TFIP11 DDB1 RPA1 CTTNBP2NL NDUFA5 IGF2BP1 SF1 RARS1 SCAF1 ATP5F1B SF3B2 TUBB6 HS1BP3 TOP1 SYNE2 GART TXNDC5 GRN ZHX2 PNN ATXN10 TRIM27 KRT14 NOSIP GLUD2 ANLN TXNDC17 ALYREF GTF2A1 MANF TPR AHNAK2 GREB1 NELFCD PALM CIRBP FEN1 PAXBP1 SRPK2 POTEE GCSH PTPN11 GPKOW NTMT1 HMMR LDLR TSLIG3B AVEN KRT17 PSMA4 CSTF2 H2BC21 KRT19 SNRNP200 DPYSL4 SLC1A5 BCAT1 TACC3 MAGOH LAMTOR1 PRPF31 CHD4 SNRPD2 NSD1 RBM42 ZC3H8 ZFR DDX17 DHX29 SNCA NEBL KRT35 EIF4G3 TOX4 SPATA31H1 CCDC191 SPART EIF5A ALB ECD VAMP2 CWC27 DNTTIP2 C1QBP POC1A ZNF24 TRA2A ATP6V1E1 PARP1 NOLC1 STMN1 NPM1 NUSAP1 DNAAF2 RPS24 UBXN7 DDX50 PEBP1 CCDC124 ARG1 NUDT5 TMED9 SOD2 ATXN2L ATIC SERPINH1 JPH1 NENF PSMD13 HSD17B4 CPD STATH CDK13 COPS7B EXOC7 EEF1A1 COIL CCDC88A ABLIM1 AKAP1 KIF1A PYGL ATP5IF1 SPAST RPL26 NUP205 CLIC4 SPTBN1 SFI1 CDC37 FAH GOLGA4 KRT36 KMT2A TMOD2 CAAP1 KRT75 ATXN3 BRAP MAP7D3 PDAP1 CARMIL1 PRRC2A CCDC14 HGS TUBA1B CSTA CDK5RAP3 KPRP FAM107B EIF1 DBNL FLG2 ENO1 EPB41L2 RPL29 MDH1 FTSJ3 TMPRSS13 CNPY2 IMPDH2 IKBIP LRPPRC RAB5C FKBP3 RPL7A MED1 SPTBN4 NHERF1 MDC1 MRPL35 OCLN DNAJC21 ARGLU1 SH3BGRL SERBP1 WDR70 ZC3H14 PRPF40A SUPT16H CALM1 AKR1A1 CPNE3 MT-CO2 NDUFAF2 RBM3 CXADR CKB HNRNPM BPTF SRSF5 SCAMP3 GSDMA PTBP1 BRI3BP LARP4 EWSR1 PPIG DEFA1 VRK1 PRSS1 PDLIM4 PLS1 RBBP7 TTK LIMA1 FERMT2 PLPBP THOC1 FSCN1 TALDO1 CCT7 RNF20 MCCC1 PPIF RPL11 CACTIN FNBP1 CKAP2 RFXAP DUT RILPL1 PHGDH MTA2 PLRG1 TCF20 PUS7 BSG MTPN PDCD6 MRPL11 CSDE1 UQCRH C2CD3 NDUFA3 STAU1 ZNRD2 RPL7 HNRNPC TOMM34 INCENP
Column: JCB_202305009_TableS1.xlsx-Raw_Data-Gene_Name

Genes (287): RPL27 H2BC5 KRT19 H2BC26 RPS3 KRT10 SRSF8 RPL27A YWHAB MAP4 RPS9 TGM1 H2BC21 ACACA SLC25A5 N4BP2 DNAJA2 HNRNPK PKP1 ENO1 H1-2 XRN1 POC5 NOP56 KRT13 ALB LTF CCDC138 TNRC6B CEP152 KRT6A PRKDC CEP128 DDX17 H1-3 RPL36AL SRSF1 CEP135 ARL6IP4 SND1 KRT79 YWHAZ FLG2 RSRC1 NKAP PARP1 LARP1 RPL36 CCDC15 VDAC1 FLG PRP4K KPLCE HNRNPC PRDX1 BLMH TGM3 CEP250 KRT2 RPL15 EEF1A1 CSTPP1 RPS4X CKAP5 RPL13 TUBB SRRM1 CETN2 ACTB KRT16 GGCT BCLAF1 RUVBL1 KRT7 LRRC15 RPSA AKIP1 H2AZ2 RPL23A H2BC9 KRT85 AMOT EWSR1 U2SURP H2BC17 KRT33A CDSN PIP TUBB4B C2CD3 POC1B TRA2B H1-4 RANBP2 RPL36A C1orf35 LUC7L MCCC1 CDK5RAP2 H2BC11 HSP90AB1 KRT25 PSMA7 KRT86 HSP90B1 ACACB ZCCHC17 HAUS6 H2BC12 LGALS7 CSTA TOP1 RPL10 KRT14 VIM KRT27 KRT15 CAT KRT17 SERPINB3 DCD RPL8 AHNAK JUP EIF4G1 SCAF1 LUC7L3 HNRNPA1 KRT6C DSC1 TUBA1A KRT77 IRS2 HNRNPU SNRNP70 TXN PCNT SON SRSF3 RPL5 KRT4 KRT1 ACTG1 MPHOSPH9 HSPA5 RBMX NUCLEOLIN SRSF6 LUC7L2 CEP350 KIF7 HNRNPA2B1 DDX21 RPLP2 SERBP1 GNL3 H4C1 PDIA6 SERPINB12 KRT76 KRT31 CALML5 EIF4A1 HSP90AA1 PABPC1 HNRNPA3 RPS3A HSPA8 MYH9 RPL18 HRNR CEP192 UBAP2L IGF2BP1 H2BC14 VDAC3 TUBA1B PC HSPD1 HSPA2 KRT80 CACTIN H2AZ1 KRT5 YWHAG HSPA1L SRSF7 CASP14 KRT3 NOP58 KRT75 DSP HNRNPR PRDX2 FAM161A ARG1 AZGP1 LMNA NONO PCCA RPS8 TCOF1 KRT9 ARGLU1 TJP1 RPL6 ATP5F1A MRE11 H2BC3 VDAC2 RPS27A PRSS3 RPL13A KRT34 HSPA1A CEP170 SRRM2 FLNA PCM1 KRT35 VCP HDLBP H2BC18 ACTN4 H2BC13 SRSF2 NIN TAF15 PKM IRS4 RPL18A UBC CPA4 ALMS1 RPL4 CEP295 GPATCH4 KRT78 S100A9 RPL7 NPM1 PRPF40A CCT8 PPIG EEF2 KRT73 DDX5 RACK1 TUBA1C CNTROB ALOX12B PSMA1 KPRP UBB RPS6 GAPDH LDHA KRT6B KRT74 DSG1 KRT83 KRT36 KRT84 GSDMA ANXA1 DDX46 GIGYF2 KRT33B RPL3 DHX9 G3BP1 ANXA2 POF1B YWHAE KRT71 CCP110 YBX1 OFD1 KRT8 H2BC15 UBA52 CTSD KIAA0753 NOLC1 RBM39 FTSJ3 XRCC6
Column: JCB_202305009_TableS1.xlsx-POC5_Spec_2_in_at_least_2_reps-Gene_Name

Genes (93): KPRP ANXA1 OFD1 POF1B CACTIN PRP4K KIF7 CEP152 CEP135 CEP192 NKAP PSMA7 TJP1 CKAP5 GSDMA MRE11 SCAF1 PIP CSTPP1 VDAC1 ZCCHC17 ARG1 PRSS3 C2CD3 DNAJA2 RACK1 FLG KIAA0753 PKP1 KPLCE CEP250 S100A9 ARGLU1 RSRC1 SERPINB12 GGCT ALOX12B CTSD AMOT TGM1 ALMS1 IRS2 CEP350 TGM3 POC1B PSMA1 FTSJ3 CCDC15 MPHOSPH9 TNRC6B LRRC15 CEP170 NIN NOP56 CEP128 SERPINB3 TRA2B PCNT PCM1 AHNAK AKIP1 CCDC138 HAUS6 GIGYF2 FAM161A BLMH AZGP1 PRPF40A CPA4 DSG1 PPIG CNTROB LARP1 FLG2 N4BP2 RPL36AL GPATCH4 CEP295 CCP110 CSTA XRN1 SRSF8 LGALS7 HSPA1A CETN2 CDSN DSC1 CASP14 CAT CDK5RAP2 POC5 LTF CALML5
Column: JCB_202305009_TableS1.xlsx-POC5_Crapome_cleaned-Gene_Name

Genes (65): PPIG CETN2 POC1B PRPF40A MPHOSPH9 PRSS3 OFD1 DNAJA2 HSPA1A TNRC6B FTSJ3 SCAF1 GSDMA PRP4K POC5 CEP128 PCNT PCM1 CEP350 CEP295 DSC1 KIAA0753 CPA4 CEP135 RSRC1 GIGYF2 ARG1 AMOT SRSF8 CEP152 CDK5RAP2 PSMA1 S100A9 VDAC1 TJP1 CCP110 NIN CEP192 KIF7 CALML5 CKAP5 CCDC138 ARGLU1 XRN1 N4BP2 GPATCH4 RPL36AL FAM161A GGCT CACTIN CNTROB ALMS1 BLMH TRA2B CEP250 C2CD3 LRRC15 IRS2 ZCCHC17 LTF PSMA7 CCDC15 AKIP1 HAUS6 KPLCE
Column: JCB_202305009_TableS1.xlsx-POC5_log2_1-Gene_Name

Genes (906): SPAG9 MYCBP2 GATAD2A RPL22 EIF4ENIF1 NOL8 CHMP4A RPL7A LARP4 PDIA3 PSIP1 SKA3 MAP4 ZCCHC8 PLS3 CRACD ESS2 NES TXN UBB NUFIP2 CCT8 PGK1 COIL ATP5F1A MAX GAB1 JPT1 KRT9 SMARCE1 KIAA1143 NELFE TXNL1 ZRANB2 H1-3 UBTF SNX5 H4C1 TUBA1C RBM26 CWC27 SF3B2 RPS12 UBL4A RNF113A ABCF1 KPRP RPS17 ZC3H14 PDCD5 AIF1L STIP1 RPL10 LRRFIP2 ANXA2 FKBP3 CAMSAP2 TCP1 SAFB2 CEP97 AHCTF1 OGFR CASP14 PKP1 SNX1 EIF3J HSPA8 GTF2E2 KRT16 RDX EPB41 PRRC2C POC5 RTRAF PDCD4 TPD52 GPKOW RPSA NOLC1 AMOT DNAAF2 PCNT HRNR ENO1 DNAJC9 MRTFB RPS3A UBXN7 NME2 MYL12B RPL19 EFHD2 SLC25A5 BCL2L13 PLIN3 CHCHD3 RANGAP1 HSPH1 MCCC1 CPSF6 NSFL1C XPC MAGED2 PPP6R3 RPL13 EIF4G3 DLG1 PC DHX9 NUDT5 ANP32B SAP30BP GOLGA4 HINT1 RAI14 CNN2 PPP2R5D N4BP1 UBE2M MTDH ARPIN RSF1 PACSIN2 EEF2 RPRD2 DYNC1I2 ATP1A1 H2BC17 SFPQ PTPN13 KRT8 HNRNPM UBC PDAP1 PRRC2B ARL6IP4 LLPH CFL1 PHB1 HSP90B1 SNRNP200 SLC7A6OS ZNF318 HNRNPK CKAP5 HGS CHD8 ZWINT STEEP1 TNRC6B TTC1 LUC7L3 NUMBL ORC2 ACTN4 H2BC9 RGPD8 RFC4 PALM2AKAP2 TPD52L2 GOLGB1 KPLCE DDX42 GPRIN1 CCT4 PAIP1 SPTAN1 NOP2 CCDC43 H2AC18 NUP214 SRRM1 CCNB1 RFC1 PRDX4 H1-2 DNAJC7 YWHAQ NOP56 HNRNPDL LYPLA2 NHERF1 LZTFL1 SPATS2 SUGP2 GCFC2 CENPH DNAJC8 LIMCH1 EEF1B2 CHD4 VIM DNTTIP2 SF1 FIP1L1 PPIA GLE1 UBAP2 KLC4 H2AC14 MATR3 MDH2 YWHAZ SUGP1 SF3A3 ANXA5 THOC7 KRT14 TXLNA H2AC6 ZZZ3 CD2BP2 TOP1 SH3GL1 HSPE1 OCLN NEFM EEF1G CCDC15 RPL29 CCDC97 LTV1 H2AC12 VCPIP1 MYH9 H3-3A DKC1 CNOT12 IWS1 CKB FLNA HDDC2 TAF15 H2AZ2 SNRPA1 PAG1 STAM SUMO2 SSR1 HSPA1L UQCRC2 CHLSN PKM TPR CHMP5 VAMP2 TAF7 UBE2V2 H3C15 ARID4B TJP1 TACC2 TOP2A PPIB TTC4 C2CD3 TUBA1B NCAPG RANBP2 CDV3 CLCC1 NCAPH PPIG CTNNA1 NIN SHMT2 UBA52 CDCA2 GIGYF2 SLC25A6 SLC5A9 RPL15 MRE11 ALDH3A2 TRA2B EPS15L1 HSPA6 EIF3C ZFR SMARCC1 DST RPLP1 SET EZR DDX3X HSPA5 CPSF3 EEF1A1 ATP5F1B CALD1 RPL13A KLC2 COMMD8 NSD1 CETN1 FNBP4 FABP5 UBFD1 DFFA DBNL TXLNG KIF5B KTN1 WBP11 MFAP1 HMGB3 DIDO1 N4BP2 KIZ PA2G4 U2SURP SNAP29 KPNB1 DACH1 ERBIN GATAD2B UBAP2L CLIP1 MKI67 C1QBP XRCC6 NOTCH2 ELOA PSMA7 FLNC NKAP DLGAP5 NME1 NUCB2 CCDC47 TCOF1 SYNCRIP SPAG5 ESF1 KIAA1671 NUMA1 TOP2B ACTG1 SNX2 TRIR CRK RRBP1 TMX1 CDC37 SSRP1 TRIM28 TOMM22 PAICS BRAP GLRX3 DOK7 HSPA9 CD2AP GTF2F2 CWC15 SMARCA5 NOC3L H3-4 EIF3K GTF2F1 LUZP1 H3C1 HDLBP NUP153 SRSF1 ATXN2 REPS1 HNRNPC NUCKS1 BAZ1A RIC8A STMN1 STAU1 RPAP3 ARFIP1 TUBB CTNND1 TPI1 CCDC6 FAM107B PPID PPFIBP1 TMOD3 HSP90AB1 BCAP31 CEP162 ERC1 PPP2R1A KNOP1 MAPT FTSJ3 PRKCSH PNN SF3B1 WASHC2A SH3D19 RRP1B HSP90AA1 RBM39 SWAP70 THRAP3 MAP1A FAM161A STRAP POM121C BAG3 ECD SRSF6 PRDX6 HBS1L MAPRE1 HSPA4 LARP1 NSRP1 RPL6 NCK1 AFTPH KRT78 HMOX2 PFN1 CTPS1 SPDL1 TCERG1 MDC1 CCT2 STIM1 ARG1 MARCKS PSME3IP1 MED1 EWSR1 HSPA1A DENR CCDC124 BRD4 RPS4X DEK TBCA PIN4 GLO1 PSMD9 TP53BP1 SERBP1 ERH CHERP RAD51AP1 ITPRID2 RTN4 KRT74 VBP1 CEP350 AKAP1 WDR44 CACUL1 SF3A1 ALMS1 GNL2 HNRNPL WASHC2C LZIC CIAPIN1 RPS2 IGF2BP1 SND1 PDIA6 PRRC2A RPL4 PSMC2 NAT10 EPRS1 NOP14 KNSTRN EIF2S2 SRRM2 PNISR PUS7 NUP98 FAM50A TCHP CHTOP OCIAD1 STX12 GTF2E1 RPL14 SH3PXD2B SARNP PML BAZ1B RPL18 MANF ARHGAP21 PCNP HTATSF1 MYL6 CBX1 AFDN H2BC14 ARID3B EIF5 RPS18 ATXN2L EIF4G1 RFX5 CLINT1 PPP6R1 KLC1 KRT3 SH3GL2 EPS15 SGTA DDX5 BZW2 EIF4A1 USP10 CHMP4B CETN3 H2BC15 BAZ2A SNW1 STXBP4 LASP1 TMPO RRP15 PDLIM5 GKAP1 USO1 RPS21 PPP1R12A RBM10 PHACTR4 PINX1 PCCA BZW1 NAV1 G3BP1 WWOX MAP1B DDX17 WTAP C1orf35 BUD13 RPLP2 BRD3 ATXN10 SCML2 CDCA8 TSNAX PRDX2 RANBP3 PDIA4 CETN2 PYM1 PCBP2 JMJD1C VPS25 ALDOA H1-4 EDC4 DSP PIH1D1 PPM1G FUBP3 RPS6 CDC5L H2BC11 RPL35 KRT5 NUCLEOLIN SKP1 SMNDC1 MYL12A PPP1R10 CKAP4 RPS9 GSTP1 EMD DYNC1LI1 ZBTB33 TACC1 CHMP2B TSN CAST EBNA1BP2 SAFB GOLGA3 CAPZA1 YBX1 ZNF428 OFD1 CEP135 CNN3 NOPCHAP1 SPEN DHX29 PRPF3 NUP50 MTHFD1 EDF1 IRS4 TOMM34 PCNA CAPRIN1 DNAJB1 HNRNPD SUPT16H EIF4B HAUS6 CBX3 UBA1 ACTB EIF3A FUS SYAP1 SPART RPL17 CUX1 ZC3H15 H2BC12 TLN1 CSTF2T SDE2 KRT13 CRKL RPL36 H2AC11 RPS25 UTP14A WAC NVL MAVS POLDIP3 YWHAE FKBP4 RAD23B CTSD DDX10 DSG1 EIF3G DDX46 EIF1AX ILF3 ACIN1 PCF11 ALYREF DNAJC2 TAGLN2 TCEA1 KRT77 DCTN1 TADA3 SRP68 KRT6C SRP54 UCHL5 GPATCH1 RPL27A DBN1 MPRIP NAP1L1 CTTN RARS1 API5 YLPM1 RPLP0 ABLIM1 ANP32A LRRFIP1 ENSA TJP2 HDGFL2 CLMN NEK1 UPF3B RBM27 KPNA2 KRT4 RFXAP KRT6B IFT74 CLIC1 VCL PHGDH CCHCR1 AHNAK CAT TXNDC17 EPB41L2 UNC45A KIDINS220 KRT80 SNAP23 HDGF H2AZ1 H2BC3 BCAS2 PEBP1 TGM3 RANBP1 SART1 AMOTL1 RNF214 SON SNCA FNBP1L BIRC6 XAB2 MPHOSPH10 MYL6B TAF6 KHSRP HNRNPA1 SNRPD2 EPB41L3 KRT79 LIMA1 HNRNPA2B1 KRT6A AKAP12 RBM34 ANKRD17 SOD1 SQSTM1 ADAR MRPL12 WAPL PGRMC1 CSTF2 RPS27A STX5 CCDC85C ALB SERPINB12 RPL5 APC SNU13 GAPDH FUBP1 ATG3 ZNF638 GEMIN5 PARP1 CDK12 DDX21 GTF2I H2BC5 RBBP6 HNRNPU RSRC1 HSPD1 VCP FLNB KRT17 FEN1 SSB KRT10 CEP170 CSTPP1 HMMR SRSF3 GCC2 C12orf43 KRI1 RPS8 NOP16 GPATCH8 HMGXB4 EIF4G2 H2BC18 EIF5A HMGB2 P4HB BTF3 MGA PFDN2 HMGB1 GOLGA5 SRSF7 KRT19 CLASP1 AVEN HNRNPCL1 DCD VAPB H2BC21 MSN IPO7 NAP1L4 TASOR AATF LDHB RBM25 NFRKB GABPA C1orf52 YARS1 PGRMC2 TPX2 ZFYVE16 GCN1 FLYWCH2 PHAX ANKHD1 PCM1 PLEKHA5 ZC3H18 ST13 RIF1 NUDC RPL24 PSMD4 BRD2 SRSF5 NASP DSG2 RPL7 YBX3 LDHA TOX4 PABPC1 NPM1 FASN COMMD9 NACA RPL23A PDCL SRSF2 GAPVD1 LIN7C EEF1D LAMTOR1 CEP55 MIF IK LRRC59 PRDX1 CEP43 KRT73 SPTBN1 RRS1 TEX9 HCFC1 SURF6 BSDC1 PABPC4 KRT1 ASCC2 GPATCH4 GOT2 CCP110 SLK CSE1L VAPA RGPD5 CENPF CIP2A PEX19 UTRN HNRNPA3 IGBP1 ENAH GTF2A1 MAP7D3 ARMCX3 NONO MARCKSL1 LUC7L2 RBM17 KRT2 TACC3 CKAP2 RAD21 RPS3 JUP DCTN2 RACGAP1 SHTN1 PSME2 MAP7D1 MAGED1 FLG2 XIAP PCBP1 ZC3H11A CFDP1 PDLIM1 YWHAB BCLAF1 ZHX3 VAMP3 SUB1 ANP32E PEX14 POC1B PSME3 TOR1AIP1 H2BC13 DSC1 CCDC174 SLC3A2 NEFH EIF5B RPAP2 RUVBL1 RBMX BOD1L1 HNRNPR
Column: JCB_202305009_TableS1.xlsx-CENT2_present_in_2_reps-Gene_Name

Genes (573): CHMP4A BTF3 PRRC2A DIDO1 UCHL5 ERC1 CWC15 BRD4 NCAPH LTV1 NUP98 SUGP2 IPO7 EIF5 FAM107B RPS17 PCF11 SPAG9 CETN1 EPB41L3 DACH1 BCAP31 DYNC1LI1 MIF CBX1 BZW2 STX5 GTF2E2 GOT2 RAD21 RIC8A TOMM22 ERBIN LRRFIP1 GTF2F1 AHCTF1 NCK1 DEK MANF PDLIM5 RIF1 RTN4 VCPIP1 CSTF2 NUCKS1 RAD23B HSPE1 TOR1AIP1 VAMP2 NEFM CEP170 DKC1 PEBP1 TBCA PSMD9 ZZZ3 CD2AP PPP1R10 PLEKHA5 GLRX3 SNW1 N4BP1 SYAP1 CSTPP1 UNC45A DHX29 SPEN PCNP DSG1 MAP1A BRD3 RBBP6 PALM2AKAP2 PRRC2B ARMCX3 TRA2B CNN2 TTC1 PPP6R1 CHCHD3 CCDC85C TACC2 ZCCHC8 FNBP1L ORC2 CENPF MAGED1 SH3D19 TJP1 CCDC43 LASP1 KIAA1143 NAT10 ANP32A TTC4 VCL TAF6 PPIG TPD52L2 KIZ PEX19 FLYWCH2 SH3GL2 EPB41 ANKHD1 GATAD2A CD2BP2 GPATCH4 EPS15L1 DNAAF2 TXLNG CCDC47 STX12 ZRANB2 NEK1 LYPLA2 UTRN UQCRC2 TACC3 DNAJC7 SRP54 LZTFL1 AIF1L VAMP3 PRKCSH IK DYNC1I2 GPATCH8 RACGAP1 PSME3 USP10 CRACD SOD1 ECD NFRKB POC5 CDCA8 PYM1 PML HMGXB4 EBNA1BP2 MPHOSPH10 NUMBL GTF2A1 TACC1 PSMA7 HGS VAPB UBE2M CCNB1 OCLN DSC1 YLPM1 AFTPH BRD2 EIF3J CLIC1 CEP43 SNX2 MRTFB RBM26 TCERG1 BIRC6 BAZ2A UBE2V2 CAST EPS15 CEP97 HAUS6 KTN1 FNBP4 NSD1 KLC1 TPD52 CAT LUZP1 CNN3 UBL4A UPF3B SQSTM1 SHTN1 CETN3 ZNF428 WASHC2C SNAP29 WASHC2A RRP15 C1orf52 DSG2 NUDT5 RRBP1 SPART MAVS PINX1 ENSA PPID HMGB3 BOD1L1 PFDN2 PUS7 LIN7C SNX1 PDLIM1 PIN4 RAI14 TOMM34 EDC4 ZNF318 UBTF LIMCH1 MAP7D3 LLPH FAM50A GLE1 ENAH PPP2R5D CPSF3 ARID3B SSRP1 BAG3 PHAX HMMR CETN2 VAPA SNX5 ATXN2 MAPRE1 IWS1 ZBTB33 AFDN PDIA4 PPP6R3 CEP350 TADA3 WAC NOTCH2 TRIR HDGFL2 TPI1 ACIN1 CKAP4 KIAA1671 PPFIBP1 SSR1 HBS1L RNF113A STEEP1 RFXAP RFX5 THOC7 SLC5A9 TASOR CDC37 WTAP CLINT1 TGM3 ATXN10 EFHD2 PHACTR4 DNTTIP2 LZIC ABLIM1 CCHCR1 CDCA2 KRI1 CKAP2 AKAP12 SDE2 CEP55 TMOD3 NIN SKA3 COMMD9 AATF PGRMC1 TP53BP1 SCML2 CCDC6 AKAP1 SLC7A6OS PPP1R12A TMX1 ESS2 USO1 FKBP3 GKAP1 TAF7 ALDH3A2 MTDH ESF1 SRP68 NUCB2 SARNP EDF1 ANP32B PKP1 CHTOP OCIAD1 PAG1 GLO1 PGRMC2 COMMD8 CCDC174 HMGB2 BCAS2 GPKOW STAM CEP162 SWAP70 KNOP1 FLG2 ELOA EIF4ENIF1 CHD8 FABP5 PDCL PDCD4 EIF3K RRS1 MDC1 ALMS1 PGK1 NOC3L POM121C DBN1 POC1B MAGED2 PTPN13 NES NOP14 N4BP2 BRAP CKAP5 COIL BZW1 LAMTOR1 TJP2 NAV1 ZHX3 HMOX2 EIF1AX XAB2 SH3PXD2B ARID4B PLS3 SPATS2 RGPD8 JPT1 CDC5L SMARCE1 SMNDC1 RPRD2 HDDC2 TOP2A NSFL1C NUP214 ZC3H18 PACSIN2 ZFYVE16 TCHP SH3GL1 XPC MAPT LARP4 APC GOLGB1 LRRFIP2 BUD13 PSME2 UBFD1 SAP30BP CDK12 KLC4 TCEA1 DBNL WWOX CCDC97 MPRIP AHNAK CLCC1 ZNF638 KPRP NOP16 NUP50 CACUL1 BCL2L13 FKBP4 EIF4G3 SPDL1 HDGF CHMP2B AMOT BAZ1A SNU13 ZC3H15 HTATSF1 GOLGA5 ARPIN RSF1 MRE11 MRPL12 NHERF1 DDX10 PAIP1 GEMIN5 GATAD2B CDV3 CHLSN MFAP1 CIAPIN1 ANXA5 CALD1 TSNAX TOP2B SERPINB12 GCC2 DOK7 RBM17 CHMP4B STXBP4 C2CD3 IFT74 ZC3H14 WBP11 UTP14A NOPCHAP1 KRT78 C12orf43 CHMP5 RBM27 SGTA CLMN CIP2A PEX14 ASCC2 GIGYF2 FUBP3 GAB1 DLG1 REPS1 RPAP3 FAM161A SUPT16H KIDINS220 LRRC59 CENPH TPX2 PIH1D1 DFFA ATG3 DNAJB1 SURF6 BAZ1B PCM1 ZWINT CLIP1 STIM1 DNAJC8 ZC3H11A CNOT12 PCNT TXNL1 PSME3IP1 HINT1 SMARCC1 RPAP2 EIF2S2 PNISR GSTP1 XIAP CCDC124 PRPF3 WDR44 MED1 ARFIP1 AMOTL1 CASP14 EPB41L2 NVL RBM34 CRK DST RAD51AP1 GPRIN1 PNN TEX9 CWC27 TXLNA CTNND1 SAFB2 UBAP2 CLASP1 TXNDC17 FTSJ3 ANKRD17 CCDC15 VPS25 GPATCH1 SNCA CUX1 RFC1 CEP135 GOLGA3 SLC3A2 MARCKSL1 TNRC6B ST13 CTSD SAFB RSRC1 GCFC2 NOP56 DNAJC2 DENR YARS1 SNAP23 ITPRID2 MDH2 ARHGAP21 GOLGA4 GAPVD1 SLK NCAPG CSTF2T PPM1G KNSTRN HSPA1A DNAJC9 UBXN7 TOX4 MYCBP2 RGPD5 NUP153 KPLCE GTF2F2 NKAP NSRP1 API5 MAX PLIN3 RANBP3 OGFR WAPL BSDC1 OFD1 VBP1 MAP7D1 CAMSAP2 CTNNA1 RNF214 RFC4 KLC2 GABPA AVEN EIF5B CCP110 JMJD1C ARG1 DLGAP5 CFDP1 DDX42 SUGP1 NOL8 GTF2E1 MGA GNL2 IGBP1 SPAG5 EIF4G2 TSN SMARCA5 NELFE ANP32E
Column: JCB_202305009_TableS1.xlsx-CENT2_Crapome_cleaned-Gene_Name

Genes (475): EFHD2 N4BP1 PAG1 RPRD2 TAF7 LARP4 PPM1G MAGED2 FAM107B GTF2A1 CETN1 ZCCHC8 CIAPIN1 PTPN13 CCDC15 BRD2 DNAJC7 ATG3 ALDH3A2 CEP162 NOL8 KRI1 DDX42 NUP50 VCL SURF6 DNAAF2 VAPA SNU13 XPC CETN3 CUX1 CSTF2 PHAX SH3GL2 TACC1 CACUL1 ARHGAP21 BZW2 BOD1L1 CCDC174 JPT1 CTNND1 STXBP4 SRP68 SAP30BP CHMP2B GPATCH4 WAPL DBNL COMMD8 PFDN2 VBP1 SKA3 CAMSAP2 ARFIP1 UNC45A PGK1 UBFD1 DLG1 FKBP3 GNL2 TOMM34 MYCBP2 PDCL ZRANB2 SHTN1 VAMP2 UBTF CLIC1 ORC2 LTV1 CFDP1 NOP56 ERC1 WASHC2C EIF5 CTNNA1 GIGYF2 SPAG5 DEK SSR1 EPB41L2 CHMP4B CETN2 CD2AP RFC4 SLC7A6OS HDDC2 NOP14 ARID4B SARNP ZHX3 SNAP29 NUP214 CALD1 NOTCH2 BAZ2A BZW1 RBM27 CPSF3 SCML2 HDGF GTF2E2 CRACD CBX1 EPB41 CIP2A POM121C AMOTL1 BRD3 TOP2B GATAD2B RANBP3 BAG3 CKAP2 ESS2 ENSA PDIA4 NCAPH XAB2 ATXN2 HAUS6 SLC5A9 LZTFL1 ESF1 RIF1 SYAP1 ZNF318 CHMP4A SAFB TXNL1 CEP170 FNBP4 SQSTM1 RFX5 GCC2 ANXA5 TBCA LRRFIP1 BCL2L13 UBXN7 UBL4A MDH2 PPP1R12A ALMS1 CNN2 TCEA1 SLC3A2 CHCHD3 TPX2 MDC1 TASOR SPEN GCFC2 FLYWCH2 BSDC1 ZC3H18 PGRMC1 USO1 RRP15 GEMIN5 BRD4 RSF1 PAIP1 BIRC6 SAFB2 CCDC85C EDF1 PCNP RBBP6 RPAP2 SH3D19 EIF5B RAD51AP1 DYNC1LI1 EDC4 MAP1A HDGFL2 CLCC1 CWC15 NELFE GTF2F1 MPRIP SPATS2 VCPIP1 SMARCC1 CCDC6 DENR ANP32E WAC HSPA1A STAM CSTPP1 CEP350 RBM26 C1orf52 MED1 FNBP1L RACGAP1 GTF2E1 MAPT MFAP1 RSRC1 MIF CCDC47 TAF6 OCIAD1 SNX5 CCP110 PDLIM1 WWOX PEX14 HMGB2 WDR44 SNCA SNX2 DNAJC8 NUCB2 ACIN1 ZC3H14 GOLGA3 NSRP1 SLK SNAP23 CEP55 TEX9 COMMD9 EIF1AX DBN1 POC5 KLC4 PEBP1 UBE2M ZWINT SUGP2 IPO7 PDLIM5 RGPD5 NOP16 ABLIM1 SPART JMJD1C NAV1 CEP135 KTN1 TADA3 OCLN FTSJ3 ECD API5 HTATSF1 RTN4 GOLGA5 ELOA ZNF428 LZIC PHACTR4 ST13 PSME3 KLC2 PPIG SWAP70 TPD52 SH3GL1 NEK1 PPID LIMCH1 LYPLA2 CHMP5 NSD1 ANKRD17 UQCRC2 CCHCR1 MPHOSPH10 RGPD8 ENAH CENPH CRK SUGP1 PALM2AKAP2 RAI14 AHCTF1 PML PCM1 COIL WBP11 RNF214 CAST MAPRE1 ANP32B NOPCHAP1 SMNDC1 TNRC6B SNX1 MAVS CD2BP2 HGS MRTFB REPS1 ITPRID2 PEX19 PPP2R5D DNTTIP2 AKAP1 GSTP1 GATAD2A CCDC43 KIZ MANF RRS1 CEP43 GOLGA4 GAPVD1 HINT1 TMX1 TXLNG NUP153 TXLNA POC1B NUDT5 DOK7 TP53BP1 UBE2V2 FUBP3 IK DNAJB1 NAT10 GLO1 VPS25 DST TOR1AIP1 SPDL1 GPKOW DDX10 PDCD4 HMGXB4 OGFR TJP2 AFDN GOLGB1 YARS1 CDCA8 IGBP1 NCK1 RFC1 AKAP12 BRAP PRKCSH DFFA EBNA1BP2 PRRC2A OFD1 PACSIN2 ARID3B ANKHD1 AFTPH WASHC2A ZFYVE16 PPFIBP1 RPAP3 TOMM22 ZBTB33 LASP1 IFT74 PGRMC2 HBS1L C2CD3 KLC1 KIAA1671 USP10 NSFL1C RBM17 ERBIN FAM161A RAD23B CLINT1 PUS7 DLGAP5 CLIP1 TTC4 SMARCA5 PNN CDC37 CLASP1 EIF4G3 BTF3 RRBP1 ZNF638 EIF3J ZZZ3 FAM50A BAZ1B YLPM1 EIF4ENIF1 PSME3IP1 MAX HSPE1 CCDC124 GPRIN1 DHX29 LUZP1 ARPIN GOT2 TSN MARCKSL1 CLMN UPF3B SMARCE1 EPB41L3 HMGB3 TPI1 PIH1D1 NUP98 NIN SOD1 TSNAX NUCKS1 CKAP5 RIC8A CNOT12 CHD8 SRP54 TRIR TMOD3 RNF113A VAMP3 GPATCH1 DIDO1 NFRKB PCNT NES HMOX2 SPAG9 CDV3 CEP97 CKAP4 TACC3 TTC1 MAP7D3 CWC27 PLS3 PPP6R3 TPD52L2 ATXN10 VAPB C12orf43 ZC3H15 AMOT UTP14A THOC7 XIAP CNN3 UTRN CCDC97 PLIN3 KNSTRN HMMR GABPA SGTA RPS17 PYM1 GLRX3 APC ANP32A PLEKHA5 TRA2B MRPL12 NHERF1 PPP6R1 FKBP4 GPATCH8 TJP1 CSTF2T DSG2
Column: JCB_202305009_TableS1.xlsx-CENT2_log2_1_taken-Gene_Name

Paper: PMC10630097
